Paper: PMC5866978
Source: Rummagene, which extracts columns of genes from supplementary tables. Genes are given as human symbols even where the study used another organism, and not in the table's order.

Column: JVIM-32-764.nxml--Gene
Caption: Primers for the VDR, **2**  Reference and target gene primer sequences and reaction efficiencyACTBSDHAGAPDHVDRCYP27B1CLD2ECAD
Genes (6): ACTB, CDH1, CYP27B1, GAPDH, SDHA, VDR
